Paper: PMC7400503
Gene lists read by software from the paper's tables and supplementary files (Rummagene). Names were converted to human gene symbols, whatever the organism studied; row order is not kept.

Column: pathogens-09-00594.nxml--Gene
Caption: was carried out on resultant cDNA using standard procedures with the primers listed in **Table 1**  RT-PCR primer sequencesACVR1ACVR2BBMP2BMPR1ABMPR1BBMPR2EBNA1GAPDHSmad1Smad5Smad9
Genes (7): ACVR1 ACVR2B BMP2 BMPR1A BMPR1B BMPR2 GAPDH
